Paper: PMC9536645 (part 6 of 15)
Gene lists read by software from the paper's tables and supplementary files (Rummagene). Names were converted to human gene symbols, whatever the organism studied; row order is not kept.

Column: ppat.1010867.s019.xlsx-S9_File_sheet_A-Unnamed_1
Caption: an up-regulated DEG in any human or mouse data set (23%) (Fig 4D and **S9 File**)  log2 fold-changes of genes associated with IL6-R, TNF, and IFNg pathways.(XLSX)  Click here for additional data file
Genes (545): ABCA1, ABCB9, ABCC3, ACAT2, ACOD1, ACTN1, ACTN4, ADAM17, ADAM8, ADGRE1, ADORA2B, AHR, ALAS2, ALDH18A1, ALDH1A1, ALDH3A2, ALOX5AP, ALPL, ANGPT1, ANKRD1, APOE, APOL6, AR, AREG, ARG1, ARG2, ARID3A, ARRB1, ASAH1, ASNS, ATF3, ATP10A, ATP2A1, ATP2A2, ATP5MF, AURKA, AURKB, AXL, B2M, B4GALT1, B4GALT5, BACE2, BATF, BATF2, BAX, BCL2, BCL3, BDNF, BHLHE40, BIRC2, BIRC3, BMI1, BMP6, BRCA1, BTRC, C1QBP, C3, C3AR1, C5AR1, CALR, CASP1, CASP4, CASP7, CASP8, CAT, CAV1, CBFA2T3, CBX5, CCL11, CCL17, CCL18, CCL19, CCL2, CCL22, CCL24, CCL4, CCL5, CCN2, CCND1, CCNE1, CCR1, CCR2, CCR5, CCRL2, CD14, CD163, CD2, CD274, CD36, CD38, CD40, CD40LG, CD69, CD74, CD80, CD83, CD86, CDK1, CDKN1A, CDKN1B, CDKN2C, CDKN2D, CDKN3, CDO1, CEBPB, CEBPD, CFTR, CH25H, CIITA, CIT, CITED2, CITED4, CKS1B, CMPK2, CPT1B, CREB1, CSF1, CSF1R, CSF2, CSF2RA, CSF2RB, CSRNP1, CTNNB1, CTSB, CTSD, CTSK, CTSS, CTSW, CTSZ, CX3CL1, CX3CR1, CXCL1, CXCL10, CXCL11, CXCL13, CXCL16, CXCL3, CXCL6, CXCL8, CXCL9, CXCR3, CYB5A, CYBB, CYBRD1, CYC1, CYCS, CYP1A1, CYP2E1, CYP51A1, CYP7B1, DAG1, DAXX, DDIT3, DDX60, DHFR2, DHX58, DIAPH3, DLG1, DNMT1, DPP4, DUSP1, DUSP2, DUSP4, DUSP5, DUSP6, E2F1, E2F7, ECE1, EDN1, EFNB2, EGLN1, EGR1, EIF2AK2, ENO1, ENPP2, ENTPD1, EOMES, EPAS1, EPHA2, EPHA7, EPS8, ERBB2, EREG, ESM1, ESR2, ESRRA, F2R, F3, FABP1, FAS, FBXO32, FCER1G, FCGR2A, FEN1, FES, FGF10, FGL2, FKBP5, FN1, FOS, FOSL1, FOXM1, FOXP3, FPR2, FTH1, FZD6, GAPDH, GBP2, GBP3, GBP4, GBP5, GBP6, GJA1, GLI1, GNAO1, GNAS, GRIA1, GRK5, GRN, GSK3B, GSR, GSTA3, GZMA, GZMH, HAS1, HDC, HELZ2, HERC6, HEY1, HGF, HIF1A, HK2, HMGA1, HMGB2, HMOX1, HP, HPSE, HPX, HSD11B2, HSPA5, ICAM1, ICOS, ID2, IDO1, IFI30, IFIH1, IFNAR1, IFNB1, IFNG, IFNGR2, IGF2, IKBKB, IL10RA, IL12RB1, IL15, IL17RA, IL18, IL18R1, IL1A, IL1B, IL1R1, IL1R2, IL1RN, IL27, IL2RA, IL2RB, IL33, IL33R, IL4I1, IL6, IL6R, IRF1, IRF5, IRF7, IRF8, IRF9, IRGM, IRS1, ISG20, ITGA2B, ITGA4, ITGA5, ITGA6, ITGAM, ITGAV, ITGAX, ITGB2, ITGB3, ITPR1, JAK2, JUNB, KCNN4, KDM4B, KDR, KEAP1, KIT, KLF4, KLRD1, LAG3, LAMB3, LCN2, LDHA, LDLR, LEPR, LGALS3BP, LGMN, LIF, LIFR, LIG1, LOX, LPL, LRP6, LRP8, LTF, LYN, MAOA, MAP2K1, MAP3K1, MAP3K20, MAPK1, MAPK3, MAPK8, MCM2, MCM3, MCM4, MCM6, MCM7, MEF2C, MEF2D, MEOX1, MGST1, MIF, MMP14, MMP2, MMP3, MRC1, MSR1, MST1R, MT-ND2, MUC5AC, MUC5B, MX1, MYBL2, MYC, MYH7, MYH9, MYO5B, NAMPT, NDRG1, NDUFA10, NDUFA11, NEK2, NEURL3, NFE2L2, NFKB2, NFKBIA, NFKBIB, NFKBID, NFKBIE, NFKBIZ, NKX2-1, NLRC5, NOCT, NOS2, NOS3, NOTCH1, NOX4, NR3C1, NR4A1, NR4A2, NR4A3, NR6A1, NT5C3A, OAS2, OAS3, ODC1, OGN, PARP12, PARP14, PCK1, PCNA, PDCD1, PDGFC, PDGFRB, PDIA4, PGK1, PIM1, PKM, PKN1, PLA2G4A, PLAGL1, PLAU, PLAUR, PLK1, PLK2, PML, POLA2, POLE, POU2F2, PPARGC1B, PPP1R14A, PRF1, PRKCA, PRKCE, PSMA7, PSMB10, PSMB5, PSMB6, PSMB8, PSMB9, PSMD13, PSME2, PTAFR, PTEN, PTGER2, PTGER4, PTGES, PTGFR, PTK2, PTK2B, PTP4A1, PTP4A2, PTPN1, PTPN2, PTPN6, PTPRC, PTPRO, RAB31, RAC1, RACGAP1, RAD51, RAN, RBP1, RELB, RGS1, RGS16, RGS2, RHOA, RIGI, RIPK1, RIPK4, RNF213, RORA, RRM1, RRM2, RSAD2, RUNX2, RXRA, S1PR1, SAMHD1, SBNO2, SDC1, SELE, SELP, SEMA4D, SFRP1, SFRP2, SFTPA2, SGK1, SHH, SIRPB1, SLC11A2, SLC12A2, SLC16A3, SLC22A3, SLC2A1, SLC38A2, SLC39A14, SLC7A1, SLC7A5, SLC7A8, SLC9A1, SLFN5, SMAD5, SMAD6, SMAD9, SMO, SNAI1, SNAI2, SOCS3, SOD1, SOX11, SP110, SPI1, SPP1, SQSTM1, STAT1, STAT2, STAT3, TAL1, TAOK1, TAP1, TAP2, TAPBP, TBX21, TCF4, TFRC, TGFA, TGFB3, TGFBR1, TGM2, THRB, TIMP1, TK1, TLR2, TLR3, TLR4, TLR7, TLR8, TLR9, TNF, TNFAIP3, TNFRSF10B, TNFRSF18, TNFRSF1A, TNFRSF1B, TNFRSF4, TNFRSF9, TNFSF14, TOB1, TOP2A, TPP1, TREX1, TRIB1, TRIB3, TRIM21, TXNRD1, TYK2, UBE2L6, UCP2, UHRF1, USP18, VCAM1, VLDLR, WARS1, WNT7A, XBP1, XDH, YAP1, YES1, YY1, ZAP70, ZC3H12A, ZEB1, ZHX2

Column: ppat.1010867.s019.xlsx-S9_File_sheet_B-Unnamed_1
Caption: an up-regulated DEG in any human or mouse data set (23%) (Fig 4D and **S9 File**)  log2 fold-changes of genes associated with IL6-R, TNF, and IFNg pathways.(XLSX)  Click here for additional data file
Genes (999): ABCA1, ABCA2, ABCB9, ABCC3, ABCG2, ABHD4, ACACB, ACADL, ACADS, ACE, ACKR3, ACLY, ACOD1, ACSL1, ACSS1, ACTN1, ACTN4, ACVR1, ADAM10, ADAM12, ADAM17, ADAM8, ADAMTS4, ADGRG6, ADORA2A, ADORA2B, ADRA1A, ADRB2, AEN, AGER, AHR, AK3, AK4, AKT3, ALAS2, ALDH18A1, ALDH1A1, ALDH1A3, ALDH2, ALDH3A2, ALDH9A1, ALDOA, ALOX5, ALOX5AP, ALPL, ANGPT1, ANKRD1, ANTXR1, ANXA3, ANXA6, AOC3, APOB, APOBEC1, APOC2, APOE, APOL6, AR, AREG, ARG1, ARHGAP5, ARHGEF10, ARRB1, ASNS, ATF3, ATF4, ATF5, ATP10A, ATP1A1, ATP1B1, ATP2A2, ATP2B1, ATP5F1C, ATP5PB, ATR, AURKA, AURKB, AXL, B2M, B4GALNT1, B4GALT1, BACE2, BATF, BATF2, BAX, BCAT1, BCL10, BCL2, BCL3, BCL6, BDKRB1, BDKRB2, BDNF, BHLHE40, BIRC2, BIRC3, BMAL2, BMI1, BMP1, BMP2, BMP6, BMPR1A, BPGM, BRCA1, BRIP1, BTG2, BTRC, BUB1, C1R, C1S, C2, C3, C3AR1, C5, C5AR1, CALCRL, CALR, CAMK2N1, CARS1, CASP1, CASP3, CASP4, CASP6, CASP7, CASP8, CAT, CAV1, CBFA2T3, CCL11, CCL17, CCL19, CCL2, CCL20, CCL21, CCL22, CCL24, CCL3, CCL4, CCL5, CCN2, CCND1, CCNE1, CCR1, CCR2, CCR5, CCRL2, CD14, CD163, CD274, CD28, CD36, CD38, CD40, CD40LG, CD47, CD69, CD74, CD80, CD83, CD86, CDC42, CDC42BPA, CDK1, CDK4, CDKN1A, CDKN1B, CDKN2C, CDO1, CEBPB, CEBPD, CEBPG, CELSR1, CERS4, CFB, CFD, CFTR, CH25H, CHAC1, CHEK1, CHI3L1, CHST2, CIITA, CITED2, CKS1B, CLEC2D, CLIC5, CMPK2, CNR1, COPB1, COPS5, COQ2, COQ5, COX4I1, COX5A, COX7A2, COXFA4, CP, CPT1B, CREB1, CREB3, CSE1L, CSF1, CSF1R, CSF2, CSF2RA, CSF2RB, CSTB, CTDSP1, CTNNB1, CTPS1, CTSB, CTSC, CTSD, CTSK, CTSS, CTSZ, CX3CL1, CX3CR1, CXCL1, CXCL10, CXCL11, CXCL12, CXCL13, CXCL16, CXCL3, CXCL5, CXCL8, CXCL9, CXCR2, CXCR3, CYB5A, CYBA, CYBB, CYGB, CYLD, CYP1A1, CYP2E1, CYP3A5, CYP7B1, DAPK1, DAXX, DDIT3, DDR1, DDX39A, DDX60, DEGS1, DEK, DGKA, DHFR, DHRS9, DHX58, DIO2, DLAT, DLG1, DMBT1, DNAJA2, DNASE1L3, DNM1, DNMT1, DOK1, DPP4, DUSP1, DUSP2, DUSP4, DUSP5, DUSP6, E2F1, E2F3, E2F7, EBI3, ECM1, EDN1, EDNRB, EEF1A1, EFNB2, EGFR, EGLN3, EGR1, EGR2, EIF2AK2, EIF2S1, EIF2S2, EIF4E, EIF4EBP1, ELK4, ENO1, ENO2, ENPP2, ENTPD1, ENTPD5, EOMES, EPAS1, EPHA2, EPHB2, EPS8, ERBB2, EREG, ESM1, ESPL1, ESR2, ETS1, ETV1, EYA4, EZH2, F2R, F3, FABP1, FAP, FAS, FASN, FBXO22, FBXO32, FCER1G, FCGR2B, FEN1, FERMT3, FFAR2, FGF10, FGF7, FGL2, FH, FIGNL1, FKBP1A, FKBP5, FLT1, FLT4, FMO1, FN1, FOS, FOSB, FOSL1, FOXA2, FOXF2, FOXM1, FOXP3, FPR1, FTH1, FTL, FZD5, FZD6, GAPDH, GARS1, GATA6, GBE1, GBP1, GBP2, GBP3, GBP4, GBP5, GBP6, GCH1, GCLC, GCLM, GDF15, GFM1, GHR, GJA1, GJB3, GLI1, GMNN, GNA13, GNAI1, GNAI2, GNAQ, GNAS, GNB4, GPD1L, GPI, GPM6A, GPR160, GPR176, GPR4, GPR65, GPRC5A, GPX3, GRIA1, GRN, GSK3B, GSR, GSTM1, GYG1, GZMA, H2AX, HADHA, HADHB, HAS1, HBEGF, HCAR2, HCK, HDAC2, HDAC4, HDC, HDGF, HDLBP, HELLS, HERC5, HERC6, HEXB, HEY1, HGF, HIF1A, HIPK2, HIPK3, HIVEP1, HK1, HK2, HK3, HLA-DRA, HLA-E, HMGA1, HMGB1, HMOX1, HNRNPD, HPGDS, HPRT1, HPSE, HSD11B2, HSD17B10, HSD17B7, HSP90AA1, HSP90AB1, HSPA5, HSPA8, HSPD1, HSPG2, ICAM1, ICOS, ID2, IDH1, IDO1, IFI16, IFI30, IFIH1, IFNAR1, IFNAR2, IFNB1, IFNG, IFNGR2, IGF1, IGF2, IKBKB, IKBKE, IL10RA, IL12RB1, IL12RB2, IL15, IL15RA, IL17RA, IL18, IL18R1, IL18RAP, IL1A, IL1B, IL1R1, IL1R2, IL1RAP, IL1RN, IL27, IL2RA, IL2RB, IL2RG, IL33, IL33R, IL4I1, IL5, IL6, IL6R, INHBA, INPP5D, IPO7, IRAK2, IRAK3, IRF1, IRF5, IRF7, IRF8, IRF9, IRS1, ISG20, ITGA2, ITGA2B, ITGA4, ITGA5, ITGA6, ITGAL, ITGAM, ITGAV, ITGAX, ITGB1, ITGB2, ITGB3, ITPR1, JAK1, JAK2, JAK3, JUN, JUNB, KCNB1, KCNJ1, KCNJ2, KCNN4, KDR, KIFC1, KIT, KLF4, KLF6, KLF7, KPNA3, KRAS, LAG3, LAMB3, LAMP2, LAP3, LARGE1, LASP1, LCN2, LDHA, LDHB, LDLR, LEPR, LGALS3BP, LGMN, LGR5, LIF, LIFR, LOX, LPAR1, LPL, LRAT, LRP2, LTF, LY75, LYN, LYPLA1, LYVE1, MAF, MAFB, MAFF, MAOA, MAP2K1, MAP2K4, MAP2K6, MAP3K1, MAP3K14, MAP3K20, MAP3K7, MAP4K2, MAP4K4, MAPK1, MAPK13, MAPK14, MAPK3, MAPK6, MAPKAPK2, MAT2A, MCM3, MCM4, MCM6, MCM7, ME1, ME2, MECOM, MEF2A, MEF2C, MEF2D, MELK, MEOX1, MERTK, MGST1, MIF, MLKL, MMD, MMP14, MMP2, MMP3, MMP7, MPL, MRC1, MRPL18, MS4A2, MSR1, MT-ATP6, MT-CO3, MT-ND2, MT-ND3, MT-ND4, MT-ND4L, MT-ND5, MTHFD2, MUC5AC, MUC5B, MX1, MXD1, MYBL2, MYC, MYH10, MYH7, MYH9, MYO9B, MYOCD, NAMPT, NAPSA, NARS1, NCF1, NCF2, NCOA1, NCOA2, NCR1, NDRG1, NDST1, NDUFA8, NEURL3, NFAT5, NFE2L2, NFIL3, NFKB2, NFKBIA, NFKBIB, NFKBIE, NFKBIZ, NLRC5, NOCT, NOS2, NOS3, NOTCH1, NOX4, NPEPPS, NPM1, NPR1, NQO1, NR1D1, NR3C1, NR4A1, NR4A2, NR4A3, NR6A1, NRF1, NT5C3A, NTN1, NUAK1, NUDT5, NUPR1, OAS1, OAS2, OAS3, OASL, OAT, ODC1, OGG1, OGN, OPA1, OSM, OSMR, OXA1L, OXTR, P2RY14, P2RY6, P4HA1, P4HB, PAFAH1B2, PAK1, PANK1, PAPPA, PARK7, PARP12, PARP9, PCBP1, PCK1, PCNA, PCSK1, PDCD1, PDGFC, PDGFRA, PDGFRB, PDIA4, PDK1, PDLIM1, PDP1, PDSS1, PER2, PF4, PFKFB3, PGD, PGK1, PGLYRP2, PHB1, PHB2, PIDD1, PIGR, PIK3CD, PIK3R3, PIK3R5, PIM1, PINK1, PIP5K1B, PKM, PLA2G2A, PLA2G4A, PLAAT3, PLAGL1, PLAGL2, PLAT, PLAU, PLAUR, PLD3, PLK1, PLK2, PLK3, PLOD2, PLPP1, PLSCR1, PLTP, PLXNB2, PML, POLE, POLE2, PON2, POR, PPARGC1B, PPIF, PPM1F, PPP1R13B, PPP1R14A, PPP1R3C, PPP2CA, PRDX1, PRDX3, PRDX6, PRF1, PRKAB1, PRKAR2B, PRKCA, PRKCE, PRKG1, PRKN, PRMT1, PSEN2, PSMA1, PSMA2, PSMA4, PSMB1, PSMB10, PSMB2, PSMB5, PSMB8, PSMB9, PSME2, PTAFR, PTCH1, PTEN, PTGES, PTGES2, PTGFR, PTGS1, PTK2, PTK2B, PTN, PTP4A1, PTP4A2, PTP4A3, PTPN13, PTPN2, PTPN6, PTPRC, PTPRM, PTPRO, PURA, PYCARD, RAB31, RAB32, RAB5A, RAB5C, RAC1, RAC2, RACGAP1, RACK1, RAD50, RAD51, RALBP1, RAN, RAP2A, RB1, RBBP7, RBL1, RBP1, RBPJ, RBPMS, RELB, RFC5, RFX5, RGS1, RGS13, RGS14, RGS16, RGS2, RHOA, RHOC, RIGI, RIPK1, RIPK2, RNASE4, RNF149, RNF213, RNF31, RNF7, ROBO1, RORA, RPL10, RPL7, RPN1, RPN2, RPS27L, RPSA, RRM1, RRM2, RRM2B, RSAD2, RUNX1, RUNX2, RUNX3, RXRA, RYR2, S100A6, SAA1, SAMHD1, SAT1, SCNN1G, SCPEP1, SDC1, SEC23B, SEC61A1, SEC61B, SELE, SELL, SELP, SEMA6A, SESN2, SFRP1, SFRP2, SFTPA1, SGK1, SGPL1, SHH, SLC11A2, SLC12A2, SLC16A1, SLC16A3, SLC19A2, SLC1A2, SLC20A1, SLC22A3, SLC25A5, SLC27A1, SLC28A2, SLC2A1, SLC2A3, SLC2A6, SLC38A2, SLC3A2, SLC5A3, SLC6A6, SLC7A1, SLC7A11, SLC7A2, SLC7A5, SLC7A8, SLFN5, SMAD1, SMAD6, SMAD9, SMARCB1, SMURF2, SNAI1, SNAI2, SND1, SOAT1, SOCS3, SOD1, SOD2, SP100, SP110, SPHK1, SPI1, SPN, SPP1, SPTLC2, SQLE, SQSTM1, SRF, SRM, ST14, STAT1, STAT2, STAT3, STAU1, STEAP4, STK11, STX11, SYN1, TALDO1, TAP1, TAP2, TAPBP, TBX2, TBX21, TBX3, TCEA3, TCF4, TDP2, TET1, TFRC, TGFA, TGFB2, TGFB3, TGFBR1, TGM1, TGM2, THRA, TIGAR, TIMM23, TIMM9, TIMP1, TK1, TLR1, TLR2, TLR3, TLR4, TLR6, TLR7, TLR9, TMOD1, TNF, TNFAIP3, TNFRSF10B, TNFRSF11A, TNFRSF11B, TNFRSF18, TNFRSF1A, TNFRSF1B, TNFRSF4, TNFRSF9, TNFSF13B, TNFSF14, TNFSF15, TNFSF8, TNFSF9, TOB1, TOMM22, TOMM40, TOP2A, TP53, TPI1, TPP1, TRAF2, TRIB3, TRIM21, TRIM22, TSC22D3, TSPO, TUB, TULP4, TXN, TXNRD1, TYK2, TYMP, UBC, UBE2H, UBE2L6, UCP2, UGCG, UGDH, UHRF1, ULK2, UQCR10, USP18, VCAM1, VDAC1, VEGFB, VEGFD, VHL, VLDLR, WARS1, WFS1, WNT7A, WWTR1, XBP1, XCL1, XDH, XPO1, YAP1, YBX1, YES1, YWHAZ, YY1, ZAP70, ZBTB11, ZC3H12A, ZEB1, ZFP36L1, ZNF267

Column: ppat.1010867.s019.xlsx-S9_File_sheet_C-Unnamed_1
Caption: an up-regulated DEG in any human or mouse data set (23%) (Fig 4D and **S9 File**)  log2 fold-changes of genes associated with IL6-R, TNF, and IFNg pathways.(XLSX)  Click here for additional data file
Genes (860): A2M, ABCA1, ABCB9, ACADS, ACADVL, ACAT2, ACE, ACLY, ACOD1, ACSL1, ACSS1, ACTN1, ACTN4, ACVR1, ADAM12, ADAM17, ADAM8, ADGRE1, ADGRE5, ADORA1, ADORA2A, ADORA2B, ADRA2A, ADRB2, AEBP2, AEN, AGER, AHR, AKR1B10, AKT3, ALDH18A1, ALDH1A1, ALDH1A3, ALDH3A1, ALDH3A2, ALOX5AP, ALPK1, ALPL, ANGPT1, ANKRD1, ANTXR1, ANXA6, AOC3, APC, APOE, APOL6, AQP1, AQP4, AQP9, AREG, ARG1, ARG2, ASL, ASNS, ATF3, ATF4, ATF5, ATG3, ATP10A, ATP1A1, ATP1B1, ATP5PF, AURKB, AXL, B2M, BACE2, BATF, BATF2, BAX, BCL2, BCL3, BCL6, BCOR, BDNF, BHLHE40, BIRC2, BIRC3, BMAL2, BMI1, BMP2, BMP6, BMPR1A, BRCA1, BRIP1, BTG2, BTRC, BUB1, C1QBP, C1R, C2, C3, C3AR1, C5, C5AR1, CASP1, CASP3, CASP4, CASP6, CASP7, CASP8, CAT, CAV1, CBFA2T3, CCL11, CCL17, CCL18, CCL19, CCL2, CCL20, CCL21, CCL22, CCL3, CCL4, CCL5, CCN2, CCND1, CCNE1, CCR1, CCR2, CCR5, CCRL2, CD14, CD163, CD2, CD274, CD36, CD38, CD3E, CD40, CD40LG, CD69, CD74, CD80, CD83, CD86, CDK1, CDK4, CDKN1A, CDKN1B, CDO1, CEACAM1, CEBPB, CEBPD, CEBPG, CELSR1, CELSR2, CERS6, CFB, CFD, CFTR, CGAS, CH25H, CHAC1, CHEK1, CHI3L1, CHIT1, CHST3, CIITA, CITED2, CLEC7A, CLIC5, CMPK2, COPS5, COX4I1, COX7A2L, CP, CPT1B, CREB1, CREB3, CSE1L, CSF1, CSF1R, CSF2, CSF2RA, CSF3R, CSTB, CTF1, CTNNB1, CTPS1, CTSB, CTSD, CTSE, CTSH, CTSK, CTSS, CTSZ, CX3CL1, CX3CR1, CXCL1, CXCL10, CXCL11, CXCL12, CXCL13, CXCL16, CXCL3, CXCL5, CXCL8, CXCL9, CXCR2, CXCR3, CYB5A, CYBB, CYGB, CYLD, CYP19A1, CYP1A1, CYP1B1, CYP2E1, CYP3A5, CYP7B1, CYSLTR2, DACH1, DAPK1, DARS1, DAXX, DDIT3, DDR2, DDX39A, DDX5, DDX60, DHX58, DIAPH3, DIO2, DLL1, DNASE1L3, DNMT1, DOK1, DPP3, DPP4, DUSP1, DUSP2, DUSP4, DUSP5, DUSP6, DUSP7, E2F1, E2F2, E2F7, EBI3, ECE1, ECSIT, EDN1, EDNRA, EDNRB, EED, EEF1A1, EEF2, EFNB2, EFTUD2, EGFR, EGLN1, EGLN3, EGR1, EGR2, EIF2AK2, EIF3D, EIF3G, EIF4E, EIF4EBP1, ENG, ENO1, ENPP2, ENTPD1, EOMES, EPAS1, EPHA2, ERBB2, EREG, ERG, ESPL1, ESR2, ETS1, EZH2, F2R, F3, FABP1, FAS, FASN, FBXO32, FCER1G, FCGR1A, FCGR2A, FCGR2B, FGF1, FGF10, FGF7, FGFR1, FGL2, FKBP1A, FKBP5, FLAD1, FLT1, FLT4, FMO1, FN1, FOS, FOSB, FOSL1, FOXA2, FOXM1, FOXP3, FPR2, FTH1, FTL, FZD5, G6PD, GAPDH, GAS6, GATA2, GBP1, GBP2, GBP3, GBP4, GBP5, GBP6, GBP7, GCH1, GCLM, GDF15, GFM1, GGT5, GHR, GJA1, GLI1, GLRX, GMPR, GNA13, GNAI1, GNAI2, GNAO1, GNB4, GNB5, GNG11, GNG2, GPC1, GPR108, GPR146, GPR176, GPR65, GPX3, GRK5, GSDMD, GSK3B, GZMB, HADHA, HADHB, HBEGF, HCAR2, HCK, HDAC2, HDAC4, HDC, HELZ2, HERC5, HERC6, HEY1, HGF, HIF1A, HIPK2, HK2, HK3, HLA-B, HLA-DMA, HLA-DRA, HLA-DRB1, HLA-DRB5, HLA-E, HMGA1, HMGB2, HMOX1, HNRNPD, HP, HSD17B7, HSP90AA1, HSP90AB1, HSPA5, HSPA8, HSPD1, HSPG2, ICAM1, ICOS, ID2, ID3, IDH1, IDO1, IFI16, IFI30, IFIH1, IFNAR1, IFNB1, IFNG, IFNGR2, IGF1, IGF2, IKBKB, IKBKE, IKBKG, IL10RA, IL12RB1, IL12RB2, IL15, IL17C, IL17D, IL17RA, IL18, IL18R1, IL18RAP, IL1A, IL1B, IL1R1, IL1R2, IL1RN, IL27, IL2RA, IL2RB, IL33, IL33R, IL4I1, IL5, IL6, IL6R, INHBA, IRAK3, IRF1, IRF2, IRF5, IRF7, IRF8, IRF9, IRGM, IRS1, ISG20, ITGA2, ITGA4, ITGA5, ITGA6, ITGAL, ITGAM, ITGAV, ITGAX, ITGB1, ITGB2, ITGB3, ITPR1, JAG1, JAK1, JAK2, JAK3, JUN, JUNB, JUND, KARS1, KAT2B, KCNJ1, KCNJ2, KCNN4, KDM1A, KDR, KIT, KLF4, KLF6, KLF7, KRAS, LAG3, LAMB3, LAMP2, LBR, LCN2, LDHA, LDHB, LDLR, LEPR, LGMN, LGR5, LHX2, LIF, LIFR, LMO2, LOX, LPAR4, LPL, LRP2, LRP6, LTF, LY96, MAF, MAFB, MAP2K1, MAP2K3, MAP3K1, MAP4K4, MAPK1, MAPK14, MAPK3, MARCHF1, MCM3, MCM4, MCM6, MCM7, MECOM, MEF2C, MELK, MEOX1, MGST1, MIF, MLKL, MME, MMP1, MMP14, MMP2, MMP3, MMP7, MMP8, MRC1, MSR1, MST1R, MT-ATP6, MT-CO3, MT-ND2, MT-ND3, MT-ND4, MT-ND4L, MT-ND5, MUC5AC, MX1, MX2, MXD1, MYBBP1A, MYBL2, MYC, MYH10, MYH7, MYH9, NAMPT, NDRG1, NEURL3, NFAT5, NFATC2, NFATC3, NFE2L2, NFIL3, NFKB2, NFKBIA, NFKBIB, NFKBIZ, NKX2-1, NLRC5, NME1, NME3, NOS2, NOS3, NOTCH1, NOX4, NPM1, NQO1, NR3C1, NR4A1, NR4A3, NR6A1, NT5C3A, NTN1, NTRK2, NUPR1, OAS1, OAS2, OAS3, OASL, ODC1, OGG1, OLIG1, OLR1, OSBPL5, OSM, OSMR, OXTR, P2RY14, P2RY6, P4HB, PAK1, PANX1, PAPPA, PARK7, PARP12, PARP14, PCK1, PCNA, PCSK1, PDCD1, PDE1C, PDE2A, PDE7B, PDGFC, PDGFRA, PDGFRB, PDIA4, PDK1, PDLIM1, PELI1, PER2, PFKFB3, PFKL, PGK1, PGLYRP2, PHB1, PHB2, PHLPP1, PIAS2, PIGR, PIK3CD, PIM1, PIM2, PKM, PLA2G2A, PLAAT3, PLAGL1, PLAGL2, PLAU, PLAUR, PLK1, PLK2, PLOD2, PLSCR1, PLXNB2, PML, POLE, PON2, PPARA, PPARGC1B, PPIF, PPM1F, PPP1R14A, PPP2CA, PRDX1, PRDX6, PRF1, PRKCA, PRKCE, PRMT1, PSEN1, PSEN2, PSMB10, PSMB8, PSMB9, PSME2, PSME3, PTAFR, PTCH1, PTEN, PTGER4, PTGES, PTGFR, PTGIS, PTGS1, PTK2, PTN, PTP4A3, PTPN2, PTPN6, PTPRC, PYCARD, RAB31, RAB5A, RAC1, RAC2, RACGAP1, RACK1, RAD50, RAD51, RAN, RAP2A, RB1, RBBP7, RBL1, RBP1, RBPJ, RELB, RFX5, RFXANK, RGS1, RHOA, RIGI, RIPK1, RIPK2, RIPK3, RNASE4, RNF213, RNF31, RNF7, ROBO1, RORA, RPL10, RPL7L1, RPSA, RRAD, RRM1, RRM2, RRM2B, RSAD2, RUNX1, RUNX2, RUNX3, RXRA, S1PR3, SAA1, SAMHD1, SAP30, SAT1, SBNO2, SCNN1G, SEC61A1, SELE, SELL, SELP, SEMA7A, SEPTIN4, SFRP1, SFRP2, SFTPA1, SGK1, SGPL1, SHH, SIRT1, SLC15A3, SLC16A3, SLC1A2, SLC22A3, SLC25A4, SLC25A5, SLC28A2, SLC2A1, SLC2A3, SLC2A6, SLC38A2, SLC39A14, SLC3A2, SLC52A2, SLC5A3, SLC6A6, SLC7A1, SLC7A11, SLC7A5, SLFN5, SMAD1, SMAD6, SMAD7, SMAD9, SMARCB1, SMO, SMURF2, SNAI1, SNAI2, SOCS3, SOD1, SOD2, SOX11, SP100, SP110, SPHK1, SPI1, SPP1, SRF, SRM, ST14, ST6GALNAC4, STAT1, STAT2, STAT3, STAT4, TAL1, TALDO1, TAP1, TAP2, TAPBP, TBP, TBX21, TCF4, TCIRG1, TET1, TET2, TFRC, TGFA, TGFB2, TGFB3, TGFBR1, TGFBR2, TGIF1, TGM1, TGM2, THRB, TIMM23, TIMP1, TLE4, TLR1, TLR2, TLR3, TLR4, TLR5, TLR6, TLR7, TLR8, TLR9, TMOD1, TNF, TNFAIP3, TNFRSF10B, TNFRSF11A, TNFRSF11B, TNFRSF18, TNFRSF1A, TNFRSF1B, TNFRSF4, TNFSF10, TNFSF12, TNFSF13B, TNFSF14, TNFSF15, TNFSF8, TNFSF9, TOB1, TOP2A, TP53, TPI1, TPST1, TREM1, TREX1, TRIB3, TRIM21, TRIM22, TRIP11, TSC22D3, TSPO, TXN, TXNRD1, TYK2, TYMP, TYROBP, UBC, UBE2L6, UCP2, UGCG, UGDH, UNC5B, USP18, USP25, VAV1, VCAM1, VHL, VLDLR, VRK2, WARS1, WNT7A, XBP1, XCL1, XDH, XRCC6, YAP1, YWHAZ, YY1, ZC3H12A, ZEB1

Column: ppat.1010867.s018.xlsx-S8_File_sheet_A-Source_Node
Caption: with COVID-19 ARDS [54]. An IL-6R network, comprising 546 genes, was generated in IPA (**S8 File**)  Interaction network for IL6-R, TNF, and IFNg pathways.(XLSX)  Click here for additional data file
Genes (104): ATF3, BATF, CBFA2T3, CCND1, CCNE1, CD36, CDK1, CDKN1A, CDKN1B, CDKN2C, CEBPB, CEBPD, CKS1B, CREB1, CTNNB1, DDIT3, E2F1, EGR1, EOMES, EPAS1, ERBB2, ESRRA, FN1, FOS, FOXP3, GLI1, GRK5, HIF1A, HMGA1, HMGB2, HP, IL1B, IL1R1, IL1R2, IL6, IL6R, IRF1, IRF5, IRF7, IRF8, IRF9, ITGA2B, ITGA4, ITGA5, ITGA6, ITGAM, ITGAV, ITGB2, ITGB3, JAK2, JUNB, KDM4B, KEAP1, LCN2, LRP6, LYN, MAPK1, MAPK3, MEF2D, MMP2, MST1R, MYBL2, MYC, NFE2L2, NFKB2, NFKBIA, NOTCH1, PLK1, PML, PPARGC1B, PTPN6, RACGAP1, RELB, RHOA, RIPK1, RRM2, RUNX2, SDC1, SFRP1, SIRPA, SMAD9, SMO, SNAI1, SNAI2, SOCS3, SPI1, SQSTM1, STAT1, STAT2, STAT3, TAL1, TBX21, TCF4, THRB, TIMP1, TLR2, TNFAIP3, TRIB1, TYK2, WNT7A, XBP1, YAP1, YES1, YY1

Column: ppat.1010867.s018.xlsx-S8_File_sheet_A-Target_Node
Caption: with COVID-19 ARDS [54]. An IL-6R network, comprising 546 genes, was generated in IPA (**S8 File**)  Interaction network for IL6-R, TNF, and IFNg pathways.(XLSX)  Click here for additional data file
Genes (522): ABCA1, ABCB9, ABCC3, ACAT2, ACOD1, ACTN1, ACTN4, ADAM17, ADAM8, ADGRE1, ADORA2B, AHR, ALAS2, ALDH18A1, ALDH1A1, ALDH3A2, ALOX5AP, ALPL, ANGPT1, ANKRD1, APOE, APOL6, AR, AREG, ARG1, ARG2, ARID3A, ARRB1, ASAH1, ASNS, ATF3, ATP10A, ATP2A1, ATP2A2, ATP5MF, AURKA, AURKB, AXL, B2M, B4GALT1, B4GALT5, BACE2, BATF, BATF2, BAX, BCL2, BCL3, BDNF, BHLHE40, BIRC2, BIRC3, BMI1, BMP6, BRCA1, BTRC, C1QBP, C3, C3AR1, C5AR1, CALR, CASP1, CASP4, CASP7, CASP8, CAT, CAV1, CBFA2T3, CBX5, CCL11, CCL17, CCL19, CCL2, CCL22, CCL24, CCL3, CCL4, CCL5, CCN2, CCND1, CCNE1, CCR1, CCR2, CCR5, CCRL2, CD14, CD163, CD2, CD274, CD36, CD38, CD40, CD40LG, CD69, CD74, CD80, CD83, CD86, CDKN1A, CDKN1B, CDKN2C, CDKN2D, CDKN3, CDO1, CEBPB, CFTR, CH25H, CIITA, CIT, CITED2, CITED4, CMPK2, CPT1B, CREB1, CSF1, CSF1R, CSF2, CSF2RA, CSF2RB, CSRNP1, CTNNB1, CTSB, CTSD, CTSK, CTSS, CTSW, CTSZ, CX3CL1, CX3CR1, CXCL1, CXCL10, CXCL11, CXCL13, CXCL16, CXCL3, CXCL5, CXCL8, CXCL9, CXCR3, CYB5A, CYBB, CYBRD1, CYC1, CYCS, CYP1A1, CYP2E1, CYP51A1, CYP7B1, DAG1, DAXX, DDX60, DHFR, DHX58, DIAPH3, DLG1, DNMT1, DPP4, DUSP1, DUSP2, DUSP4, DUSP5, DUSP6, E2F1, E2F7, ECE1, EDN1, EFNB2, EGLN1, EGR1, EIF2AK2, ENO1, ENPP2, ENTPD1, EOMES, EPAS1, EPHA2, EPHA7, EPS8, ERBB2, EREG, ESM1, ESR2, ESRRA, F2R, F3, FABP1, FAS, FBXO32, FCER1G, FCGR2B, FEN1, FES, FGF10, FGL2, FKBP5, FN1, FOS, FOSL1, FOXM1, FOXP3, FPR2, FTH1, FZD6, GAPDH, GBP2, GBP3, GBP4, GBP5, GBP6, GJA1, GLI1, GNAO1, GNAS, GRIA1, GRN, GSK3B, GSR, GSTA3, GZMA, GZMB, HAS1, HDC, HELZ2, HERC6, HEY1, HGF, HIF1A, HK2, HLA-E, HMGA1, HMGB2, HMOX1, HP, HPSE, HPX, HSD11B2, HSPA5, ICAM1, ICOS, ID2, IDO1, IFI30, IFIH1, IFNAR1, IFNB1, IFNG, IFNGR2, IGF2, IKBKB, IL10RA, IL12RB1, IL15, IL17RA, IL18, IL18R1, IL1A, IL1B, IL1R1, IL1RN, IL27, IL2RA, IL2RB, IL33, IL33R, IL4I1, IL6, IL6R, IRF1, IRF5, IRF7, IRF8, IRF9, IRGM, IRS1, ISG20, ITGA5, ITGA6, ITGAM, ITGAX, ITGB2, ITGB3, ITPR1, JAK2, JUNB, KCNN4, KDM4B, KDR, KEAP1, KIT, KLF4, KLRD1, LAG3, LAMB3, LDHA, LDLR, LEPR, LGALS3BP, LGMN, LIF, LIFR, LIG1, LOX, LPL, LRP8, LTF, MAOA, MAP2K1, MAP3K1, MAP3K20, MAPK1, MAPK3, MAPK8, MCM2, MCM3, MCM4, MCM6, MCM7, MEF2C, MEOX1, MGST1, MIF, MMP14, MMP2, MMP3, MRC1, MSR1, MT-ND2, MUC5AC, MUC5B, MX1, MYBL2, MYC, MYH7, MYH9, MYO5B, NAMPT, NDRG1, NDUFA10, NDUFA11, NEK2, NEURL3, NFE2L2, NFKB2, NFKBIA, NFKBIB, NFKBID, NFKBIE, NFKBIZ, NKX2-1, NLRC5, NOCT, NOS2, NOS3, NOTCH1, NOX4, NR3C1, NR4A1, NR4A2, NR4A3, NR6A1, NT5C3A, OAS2, OAS3, ODC1, OGN, PARP12, PARP14, PCK1, PCNA, PDCD1, PDGFC, PDGFRB, PDIA4, PGK1, PIM1, PKM, PKN1, PLA2G4A, PLAGL1, PLAU, PLAUR, PLK1, PLK2, POLA2, POLE, POU2F2, PPARGC1B, PPP1R14A, PRF1, PRKCA, PRKCE, PSMA7, PSMB10, PSMB5, PSMB6, PSMB8, PSMB9, PSMD13, PSME2, PTAFR, PTEN, PTGER2, PTGER4, PTGES, PTGFR, PTK2, PTK2B, PTP4A1, PTP4A2, PTPN1, PTPN2, PTPRC, PTPRO, RAB31, RAC1, RACGAP1, RAD51, RAN, RBP1, RELB, RGS1, RGS16, RGS2, RHOA, RIGI, RIPK1, RIPK4, RNF213, RORA, RRM1, RRM2, RSAD2, RUNX2, RXRA, S1PR1, SAMHD1, SBNO2, SDC1, SELE, SELP, SEMA4D, SFRP1, SFRP2, SFTPA1, SGK1, SHH, SIRPA, SLC11A2, SLC12A2, SLC16A3, SLC22A3, SLC2A1, SLC38A2, SLC39A14, SLC7A1, SLC7A5, SLC7A8, SLC9A1, SLFN5, SMAD5, SMAD6, SMAD9, SNAI1, SNAI2, SOCS3, SOD1, SOX11, SP110, SPI1, SPP1, STAT1, STAT2, STAT3, TAL1, TAOK1, TAP1, TAP2, TAPBP, TBX21, TCF4, TFRC, TGFA, TGFB3, TGFBR1, TGM2, TIMP1, TK1, TLR3, TLR4, TLR7, TLR8, TLR9, TNF, TNFAIP3, TNFRSF10B, TNFRSF18, TNFRSF1A, TNFRSF1B, TNFRSF4, TNFRSF9, TNFSF14, TOB1, TOP2A, TPP1, TREX1, TRIB3, TRIM21, TXNRD1, UBE2L6, UCP2, UHRF1, USP18, VCAM1, VLDLR, WARS1, WNT7A, XDH, YAP1, YY1, ZAP70, ZC3H12A, ZEB1, ZHX2

Column: ppat.1010867.s018.xlsx-S8_File_sheet_B-Source_Node
Caption: with COVID-19 ARDS [54]. An IL-6R network, comprising 546 genes, was generated in IPA (**S8 File**)  Interaction network for IL6-R, TNF, and IFNg pathways.(XLSX)  Click here for additional data file
Genes (75): ATF3, ATF4, CCND1, CCNE1, CDK1, CDK4, CDKN2C, CEBPB, CEBPD, CEBPG, CREB1, CSE1L, CTNNB1, DDIT3, DNAJA2, DNMT1, EEF1A1, EOMES, EPAS1, FASN, FOS, FOSB, HADHA, HADHB, HDAC2, HDAC4, HEY1, HMGA1, HNRNPD, HSP90AA1, HSPD1, IFI16, IRF8, IRF9, JUN, JUNB, KLF4, KLF6, KRAS, MECOM, MYBL2, MYC, NFKB2, NFKBIA, NFKBIZ, NRF1, PCBP1, PER2, PRDX6, RACK1, RB1, RBL1, RELB, RFC5, RUNX2, SAMHD1, SMARCB1, SNAI2, SND1, SPI1, SQSTM1, SRF, STAT1, STAT2, STAT3, TK1, TNF, TNFRSF1A, TNFRSF1B, TOP2A, TP53, TYK2, WWTR1, XPO1, YWHAZ

Column: ppat.1010867.s018.xlsx-S8_File_sheet_B-Target_Node
Caption: with COVID-19 ARDS [54]. An IL-6R network, comprising 546 genes, was generated in IPA (**S8 File**)  Interaction network for IL6-R, TNF, and IFNg pathways.(XLSX)  Click here for additional data file
Genes (759): ABCA1, ABCA2, ABCB9, ABHD4, ACACB, ACADL, ACADS, ACE, ACLY, ACOD1, ACSL1, ACSS1, ACTN1, ACTN4, ADAM10, ADAM12, ADAM17, ADAM8, ADGRE1, ADRA1A, ADRB2, AEN, AGER, AK3, AK4, AKT3, ALDH18A1, ALDH1A1, ALDH1A3, ALDH3A2, ALDH9A1, ALDOA, ALPL, ANGPT1, ANKRD1, ANTXR1, ANXA3, ANXA6, APOL6, AR, AREG, ARG1, ARG2, ARHGAP35, ARHGAP5, ARRB1, ASNS, ATF3, ATF4, ATF5, ATP10A, ATP1A1, ATP5F1C, ATP5PB, ATR, AURKA, AURKB, AXL, B4GALT1, BACE2, BATF, BATF2, BAX, BCAT1, BCL2, BCL3, BCL6, BDNF, BHLHE40, BIRC2, BIRC3, BMAL2, BMI1, BMP1, BMP2, BRCA1, BTG2, BUB1, C1R, C1S, C2, C3, C3AR1, C5, C5AR1, CALCRL, CAMK2N1, CARS1, CASP1, CASP3, CASP4, CASP6, CASP7, CASP8, CAT, CAV1, CBFA2T3, CCL11, CCL17, CCL19, CCL2, CCL20, CCL21, CCL22, CCL3, CCL4, CCL5, CCN2, CCND1, CCNE1, CCR1, CCR2, CCR5, CCRL2, CD14, CD274, CD36, CD3E, CD40, CD40LG, CD69, CD74, CD80, CD83, CD86, CDC42BPA, CDK1, CDK4, CDKN1A, CDKN1B, CDKN2C, CDO1, CEBPB, CEBPD, CELSR1, CERS4, CFD, CFTR, CH25H, CHAC1, CHEK1, CHI3L1, CIITA, CITED2, CLIC5, CMPK2, COPB1, COPS5, COQ2, COQ5, COX4I1, COX5A, COX7A2, COXFA4, CP, CPT1B, CREB1, CREB3, CSE1L, CSF1, CSF1R, CSF2, CSF2RA, CSRNP1, CSTB, CTDSP1, CTNNB1, CTPS1, CTSB, CTSD, CTSK, CTSS, CX3CL1, CX3CR1, CXCL1, CXCL10, CXCL11, CXCL12, CXCL13, CXCL16, CXCL3, CXCL5, CXCL8, CXCL9, CXCR2, CXCR3, CYB5A, CYBB, CYGB, CYP1A1, CYP2E1, CYP3A5, CYP51A1, DAPK1, DDR1, DDX39A, DDX60, DEK, DHFR, DHRS9, DIO2, DLAT, DLG1, DNAJA2, DNAJB6, DNM1, DNMT1, DOK1, DPP4, DUSP1, DUSP2, DUSP5, E2F1, E2F3, E2F7, EDN1, EEF1A1, EFNB2, EGFR, EGR1, EGR2, EIF2AK2, EIF2S2, EIF4E, EIF4EBP1, ELK4, ENO1, ENO2, ENPP2, EOMES, EPAS1, EPHA2, EPS8, ERBB2, EREG, ERG, ESM1, ESPL1, ESR2, ETS1, EYA4, EZH2, F2R, F3, FAP, FAS, FASN, FBXO22, FBXO32, FCER1A, FCER1G, FCGR2B, FEN1, FGF10, FGF7, FGL2, FH, FIGNL1, FKBP1A, FKBP5, FLT1, FMO1, FN1, FOS, FOSL1, FOXA2, FOXM1, FOXP3, FTH1, FZD5, FZD6, FZD8, GAPDH, GARS1, GATA6, GBP1, GBP2, GBP3, GBP4, GBP5, GBP6, GCLM, GDF15, GFM1, GJA1, GJB3, GMNN, GNA13, GNAI1, GNAI2, GNAQ, GPD1L, GPI, GPM6A, GPR160, GPR176, GPR4, GPRC5A, GPX3, GSK3B, GSR, H2AX, HADHA, HADHB, HBEGF, HDAC2, HDAC4, HDC, HDLBP, HERC5, HERC6, HEY1, HGF, HIF1A, HIPK2, HIPK3, HK2, HLA-E, HMGA1, HMOX1, HNRNPD, HP, HPGDS, HSD17B10, HSP90AA1, HSP90AB1, HSPA5, HSPA8, HSPD1, HSPG2, ICAM1, ICOS, ID2, IDH1, IDO1, IFI16, IFI30, IFIH1, IFNAR1, IFNB1, IFNG, IFNGR2, IGF1, IGF2, IKBKB, IL12RB2, IL15, IL18, IL18R1, IL1A, IL1B, IL1R1, IL1R2, IL1RN, IL27, IL2RA, IL2RB, IL33, IL5, IL6, IL6R, INHBA, IPO7, IRAK3, IRF1, IRF5, IRF7, IRF8, IRF9, IRS1, ITGA2, ITGA4, ITGA5, ITGA6, ITGAM, ITGAV, ITGAX, ITGB1, ITGB2, ITGB3, JAK1, JAK2, JAK3, JUN, JUNB, KAT2B, KCNB1, KCNJ2, KCNN4, KDR, KIFC1, KIT, KLF4, KLF6, KLF7, LAG3, LAMB3, LAMP2, LARGE1, LASP1, LBR, LCN2, LDHA, LDHB, LDLR, LEPR, LGALS3BP, LGMN, LGR5, LIF, LOX, LPL, LRAT, LRP2, LTF, LYPLA1, MAF, MAFB, MAOA, MAP3K20, MAP4K4, MAPK1, MAPK14, MAPK3, MAPK6, MCM3, MCM4, MCM6, MCM7, ME1, ME2, MEF2A, MEF2C, MEF2D, MELK, MEOX1, MGST1, MIF, MMP14, MMP2, MMP3, MMP7, MRC1, MRPL18, MSR1, MT-ATP6, MT-CO3, MT-ND2, MT-ND3, MT-ND4, MT-ND4L, MT-ND5, MTHFD2, MUC5AC, MUC5B, MX1, MXD1, MYBL2, MYC, MYH10, MYH7, MYH9, MYOCD, NAMPT, NARS1, NDRG1, NDUFA8, NEK2, NEURL3, NFE2L2, NFIL3, NFKB2, NFKBIA, NFKBIB, NFKBID, NFKBIZ, NLRC5, NOS2, NOTCH1, NOX4, NPEPPS, NPM1, NQO1, NR2F2, NR4A1, NR4A2, NR6A1, NRF1, NTN1, NUDT5, NUPR1, OAS1, OAS2, OAS3, OASL, OAT, ODC1, OPA1, OSM, OSMR, OXA1L, OXTR, P2RY14, P4HA1, P4HB, PAFAH1B2, PAK1, PANK1, PAPPA, PARK7, PAX6, PCK1, PCNA, PCSK1, PDCD1, PDGFC, PDGFRA, PDGFRB, PDIA4, PDK1, PDLIM1, PDP1, PDSS1, PER2, PFKFB3, PGD, PGK1, PGLYRP2, PHB1, PHB2, PIDD1, PIK3CD, PIK3R3, PIK3R5, PIM1, PINK1, PIP5K1B, PKM, PLA2G4A, PLAAT3, PLAGL1, PLAU, PLAUR, PLK1, PLK2, PLOD2, PLSCR1, PLXNB2, PML, PON2, PPARGC1B, PPIF, PPM1F, PPP1R13B, PPP1R14A, PPP1R3C, PPP2CA, PPP3CA, PRDX1, PRDX3, PRDX6, PRF1, PRKAB1, PRKCA, PRKCE, PRKG1, PRKN, PRMT1, PSMA1, PSMB10, PSMB8, PSMB9, PSME2, PTCH1, PTEN, PTGES, PTGFR, PTGS1, PTK2, PTK2B, PTN, PTP4A1, PTP4A2, PTP4A3, PTPN2, PTPRC, PTPRM, PURA, PYCARD, RAB31, RAB5A, RAB5C, RAC1, RAC2, RACGAP1, RACK1, RAD50, RAD51, RAN, RAP2A, RB1, RBBP7, RBL1, RBP1, RBPJ, RELB, RGS13, RGS2, RHOA, RIGI, RIPK1, RIPK2, RNASE4, RNF213, RNF7, RORA, RPL10, RPL7, RPN1, RPN2, RPS27L, RPSA, RRM1, RRM2, RRM2B, RSAD2, RUNX1, RUNX2, RUNX3, RXRA, RYR2, S100A6, SAA1, SCPEP1, SEC23B, SEC61A1, SEC61B, SELL, SELP, SEMA6A, SESN2, SFRP1, SFRP2, SFTPA1, SGK1, SGPL1, SHH, SLC11A2, SLC15A3, SLC16A1, SLC16A3, SLC19A2, SLC22A3, SLC25A5, SLC2A1, SLC2A3, SLC2A6, SLC38A2, SLC3A2, SLC5A3, SLC6A6, SLC7A1, SLC7A5, SLFN5, SMAD6, SMAD9, SMARCB1, SMURF2, SNAI1, SNAI2, SOCS3, SOD1, SOD2, SP100, SP110, SPHK1, SPI1, SPP1, SPTLC2, SRF, SRM, ST14, STAT1, STAT2, STAT3, STAU1, STK11, STX11, SUZ12, SYN1, TALDO1, TAP1, TBX21, TBX3, TCEA3, TCF4, TDP2, TET1, TFRC, TGFA, TGFB3, TGFBR1, TGM2, THRA, TIGAR, TIMM23, TIMM9, TIMP1, TLR2, TLR3, TLR4, TLR9, TMOD1, TNF, TNFAIP3, TNFRSF10B, TNFRSF11A, TNFRSF11B, TNFRSF18, TNFRSF4, TNFRSF9, TNFSF14, TNFSF9, TOB1, TOMM22, TOMM40, TOP2A, TP53, TPI1, TPP1, TRIB3, TRIM21, TRIM22, TSC22D3, TSPO, TULP4, UBC, UCP2, UGCG, UGDH, UHRF1, ULK2, UQCR10, USP18, VCAM1, VDAC1, VEGFB, VEGFD, VLDLR, WARS1, WFS1, WNT7A, XDH, XPO1, YWHAZ, YY1, ZC3H12A, ZEB1, ZFP36L1
